Paper: PMC12021639
Gene lists read by software from the paper's tables and supplementary files (Rummagene). Names were converted to human gene symbols, whatever the organism studied; row order is not kept.

Column: fendo-16-1560698.nxml-Table_2-Gene; fendo-16-1560698.nxml-Table_3-Gene
Genes (5): MAP3K1, GATA4, DHX37, LHCGR, NR5A1
